Source: Rummagene, which extracts columns of genes from supplementary tables. Genes are given as human symbols even where the study used another organism, and not in the table's order.

Genes (49): ACTN1, AKNAD1, AREG, ATP6V1D, BCAR3, CARD10, CAV1, CDH3, COL17A1, CTSV, CYP27B1, EIF2B2, EIF2S1, FEZ1, FHL2, FHOD1, FJX1, FSCN1, GJB3, GPR39, GSDME, HTR7, ITGA3, ITGB4, LAMA3, LAMC2, MARK3, MDFI, MT2A, NT5E, PKM, PLAU, PLEK2, PLSCR3, PRNP, PXN, PYGL, RGS20, RHOD, RPS6KA4, SH2D5, SNAI2, STON2, TGFBI, TNFRSF12A, TRIML2, TUBB6, VEGFC, WNT7A
Column: CAM4-10-6515-s001.docx-3-Gene
Caption: PLEK2 were significantly higher in HNSCC in 4 datasets (Figure 1D, Table 1, Figure **S1**)  Supplementary Material  Click here for additional data file

Genes (10): ITGA3, ITGA5, ITGA6, ITGB1, ITGB4, ITGB6, LAMA3, LAMB3, LAMC2, PXN
Column: CAM4-10-6515-s001.docx-7-Unnamed_0
Caption: PLEK2 were significantly higher in HNSCC in 4 datasets (Figure 1D, Table 1, Figure **S1**)  Supplementary Material  Click here for additional data file

Paper: PMC8446404
